Paper: PMC11524442 (part 2 of 2)
Source: Rummagene, which extracts columns of genes from supplementary tables. Genes are given as human symbols even where the study used another organism, and not in the table's order.

Column: dmm-17-050566-TableS7.xlsx-Table_S7-Table_S7_Upstream_regulators_identified_in_D14_endometriosis-like_lesions_vs_decidualized_endometrium_from_C57Bl_6_mice
Genes (2460): HOXA11 HOXA5 KIT ERCC4 DUSP4 TLR7 FST KLF6 CSF1R PTK2B MANF PSMC3IP MST1R CEBPE RC3H1 CCR1 WWOX PBX1 FCGR2A TAPBP NME3 CHRM3 AMFR NOD2 ABCA4 BCL2 ANXA7 PIK3CD CCL1 HOXD12 EHF CAV3 SOX10 CBX8 ATP1A1 EFNA1 PGLYRP2 TIMP2 PTX3 NKX3-1 HSF1 CNGA3 SLC2A1 SLC27A1 MBD2 FABP1 CLCN3 FGF21 SMARCE1 FSCN1 GPR39 B4GALT6 RIN1 APOB N4BP1 LIPE DIO3 UBR5 CLCN1 SP3 MZB1 TFAP2C TLX1 MICU1 MBD1 MERTK PHF6 SIN3B CCND1 DOK2 IFNB1 RNF187 SOD2 IZUMO1R SQSTM1 MYOD1 CITED2 ARID1A SORL1 DKC1 NEU1 ASGR1 ELMO1 ETV3 EIF4B PPP3CB TBX5 OLFM4 PRDX5 SUPT16H DLX5 TFE3 RABL6 NPPB REL CASP1 SMO IL7R TRAF3 DOT1L GABARAPL1 PTPRE FBLN5 GPBAR1 EDN3 EIF2AK2 ITGA5 HEY2 CDKN2B CDKN1B NEUROG2 TYRO3 COPS5 IL17F ADORA3 TNFSF13 HIPK2 IL20 ZBTB48 FOXN1 PPP1R13L FADD DGCR8 APC L3MBTL1 NQO1 RCE1 A1BG TWIST1 EGR2 CTTN ZNF85 PPARD BMP6 E2F2 MDK LTB4R2 TFAP2B SPNS2 SEMA7A AGTR1 DLGAP1 NR1H3 SMURF2 SIAH2 POU2AF1 ACTB MAP3K1 IRF7 XIAP TIGAR MAPK8 GLUL FTO BIRC5 FDFT1 SCD COL5A1 PODXL DUSP11 BCL6 TRMT61A LEF1 SEMA4D TNFSF13B PSMC5 NOG LPAR1 IGFBP1 TFAM TNFRSF17 C9 PPARGC1B IHH VCP IGFALS PSG1 EGLN2 PIAS3 EBI3 CADM1 CCN5 SOX8 HDAC8 RPL13A HNF1B TLR9 TREM2 ZNF148 TNFRSF10A CD83 OSMR TGM2 RIPK2 IKZF1 KDM3A PDCD1 SELP NFKBIA RDH10 CFTR GRP LYN ADRB3 ERCC5 SOX11 IL15 RPRD1B VIPR1 IL11RA KAT2B HAVCR2 TERT CXCR4 E2F4 PARP3 PRELP RELL1 KDM1A S100A7 ST6GAL1 LNX2 CD38 SIGIRR NRAS SHH GATA1 SUCO B4GALT1 SKIL CYP1B1 USP37 PADI4 MYO6 NGF TLE1 GLRX IFI30 FH CCL3 CD3E PTGS2 LAMP2 TBK1 ZXDC HMGA2 TFAP4 IL36A GPX1 STX18 ATM CD44 NGFR BTBD7 SMAD6 SPTLC2 FKBP4 SERPINA4 TNFAIP6 SUPT20H MCAM BMPR1B AEBP1 MAPK1 PIWIL4 CYP7A1 BUB1B HOXC9 SERPINB4 CCR2 NEFL HAS1 NOX5 ADAMTS9 SP1 FFAR3 SIRPA FGF4 RRM1 ZNF423 MAZ GLI2 NPPA PF4 FN1 FGFR3 CCNE1 KCNK2 MGP SOX3 CD9 HTR4 SOCS6 G3BP1 COP1 LGR5 HMGA1 EIF4G2 ADAM32 ECSIT PPP2CA ZMPSTE24 TNFRSF1B PON1 PIN1 SKI FERMT1 MAPK7 SOAT1 POLDIP2 CYP11A1 BMP1 ERRFI1 ATP7A MMP14 RNF5 PROCR CASR LORICRIN AIM2 LGI1 SLFN12L NBR1 GAST PTGIR SMYD2 HSPA9 OTX2 PRDM5 HDAC2 PLK4 RELN TMEM165 IL15RA LRP5 ITGA2 ADAM8 SS18 FGF9 LECT2 SLC27A2 IL9 CPEB1 CTSS CBL CNR2 RORA ADAMTS12 IL18 LEPR LDB1 GSE1 LRP6 VLDLR ESRRA BRMS1 LHX2 DPP4 ESR1 NREP ZFP36L1 DGKA STX12 IMMT LY6E MAPKAP1 NCOA4 SOCS2 ALDH2 STK11 MAP2K2 PLAG1 METRNL IRF1 SGO1 IL5 PLA2G2D SERPINB3 ATP2B2 INHBE LONP1 EFNA5 CDK9 AR CCL4 IAPP BACH2 TRMT6 NDUFA13 JAK2 TF MLLT3 FGF3 PLA2G6 GATA6 PLCL1 NPR1 GNB2 AGO3 MED1 SPDEF HERC2 DYRK1A SELPLG YTHDF1 WWTR1 CX3CR1 TYROBP MAOA PNPLA2 ALOX5 AP2M1 BMP2 CD247 EREG E2F3 LMO2 S100A9 LRBA ACAT1 IL12B PALMD PFKFB3 TNFRSF1A KDR BTNL2 LTB4R HOXB5 CIC TSC2 CMA1 CD300LD AGO1 MAP3K14 ING1 PLCG2 STRA6 PARP2 ITGA9 H2AZ1 PARP1 CHD4 ZNF281 OCLN CEBPB TRPV4 GCN1 SMC1A SIRT2 IL7 UHRF1 JAK1 ID4 SREBF2 ARID3A PSMD4 NLRP3 GNAI2 SMPD1 NKX2-1 ADCYAP1 S1PR2 GATA2 ARSA ILKAP BGN LTF CCRL2 LSS AKR1B10 C1QTNF12 PTPRR RGS1 HNRNPAB SLC9A3 HNRNPU FGF19 IL3 IKZF3 SPI1 CXCL2 RRM2 SAFB SERPINA3 ADAM17 SAPCD2 FZD5 GPD1 IPMK ALDH1A1 ERBB4 BMP7 KCNJ10 ZNF24 IL13RA2 CD86 PLA2G5 ATP6V1C2 SIGLEC7 STAT3 PARPBP C5 FFAR1 ZNF91 EIF4G1 HDAC3 APP ADAM12 MGA CD2 ZUP1 PAX3 MAFA ST13 CELA1 CSF1 EFNB2 LDLR FZD8 MAP2K5 PLA2R1 RNASE2 SNAI2 MSX1 TCF20 TNFRSF12A SMARCD3 CADM4 SOX6 BIRC2 ETV7 LTBR IL4R LIN28B HMGB1 TBX2 RTKN CYP46A1 GSC OPA1 SUCNR1 RCOR1 PDPK1 LAMA5 MTNR1B IL23A CYP2J2 IKBKG CAMK1 SETBP1 PTGES SNCA CSF2RA CHGA HSP90AA1 CR1L TLR5 TLN1 NPC2 CRHR1 VEGFD IGFBP3 HSPA5 SCN1B OAT WNT1 IRF2BP2 EGR3 NLRC5 RARA PRMT7 OXTR EDNRB RAG2 CDKN1A CDX1 MED13 TFAP2A PAFAH1B1 MYCN RORC SPON2 NR1I3 PRDM8 IL21 BHLHE40 IL32 TAC4 PDLIM7 DNMT3A SPP1 SRA1 RGS2 SERPINF1 WNT7A PML PLEKHA1 PPBP ERVW-1 LGALS3BP MAP3K8 CCR3 PTGS1 POU2F2 SERPINE1 ZC3H12A TG CBX7 CALCA CXCL6 PTH1R LETMD1 MXI1 MARCHF6 NAB2 ROCK2 IGF2R OTUD1 LAMA4 RAMP1 SASH1 NQO2 ZNF43 PDE4D FKBP1B TIRAP DLX6 CASP4 FCER1A LIF C3AR1 IRS2 C3 DDR2 TNFAIP3 TTR LGALS1 GPS2 LAMA1 NFKBIB CTH NELFE SERPINE2 CTSE ATP8A2 KLRB1 ZC3H12C SIRT1 ELF4 IL6R SRF PIEZO1 TLR2 NEDD9 KAT5 TNF COL17A1 SIGLEC8 PRMT1 IL12RB2 PTH EDN1 HSPG2 ZNRF3 NOX4 FURIN MAS1 ABL1 HCAR1 ERBB2 BMPR1A CARM1 TDO2 NCR1 FEV NR4A1 COL1A1 KLK4 MAP3K3 PROK1 SSTR2 NOS2 CMTM4 TGFB2 AREG AIMP1 ACE ZAP70 IFNA4 LY96 GRIN2A DDX6 IGF2 VDR DAB2IP TGFBR1 SATB2 MATK CYBB H3C6 SIX5 CDK19 IRF4 SUMO2 TIMP3 NKX2-3 WNT4 CHADL SALL4 NFIC BAG6 FES VSIR GNLY EPCAM HEMK2 SMARCA4 E2F1 TRG PCYT1A DSCAM PLEKHA2 PAK4 TNFRSF18 MAVS LILRB1 BSCL2 PSIP1 HPGDS EIF2B5 BMPR2 EN1 MAPKAPK3 DAB1 CALR GABPB1 PIM1 KDM2B MECP2 STIM1 NET1 CCDC12 PTGER4 POU4F1 NCOA5 IKZF2 E2F5 HGF TRIM37 HMGB2 KDM6B LMNA OSBPL8 NPLOC4 PRKN TLR8 CD36 RELB S1PR4 HNRNPL TET2 MFGE8 CCBE1 SENP3 IGF2BP1 EEF2K SMARCA2 BHLHE41 SRY CX3CL1 MET RAB4A F2R TTK IL1B STK40 CLCN5 EFEMP1 RCAN1 RASGRP4 IDO1 FOXG1 FHL2 TRAF2 PRKCE AXL PAX7 TNFSF10 GRN HRAS RIGI LOXL2 ADIPOQ UGDH EEF1A2 ST8SIA1 TFCP2 POMC ABCG1 LRP2 TRIB3 SFN FLCN CHI3L1 CTBP1 SART1 KCNN4 SIAH1 HSPB8 CRH SCARB2 ATP7B C1QTNF6 CDH4 CASP3 C9orf72 CASZ1 BCAP31 EFNA2 LRRC32 HOXC6 ZBTB7B NFKB2 CLEC11A MRTFA F7 CYGB FGF10 FERMT2 H2AX CYP1A1 IRF9 KLF4 STEAP3 LCP2 BTK NR2F2 RACK1 RNF2 TMBIM1 PHLDA1 AHSG SDHB ICAM1 ADA TNFRSF8 ALKBH5 POSTN NME1 XRCC5 PLK2 FEM1A PREX1 DNM1L IL4 TGFB1 NAE1 NKX2-5 NCOA1 ARL4D KAT6A ZFP91 FAT1 GNAS SRSF6 F2RL1 CXCL5 CUL3 INSIG1 PGRMC1 CCL3L3 CALCRL LRRFIP2 URM1 BGLAP FCGR1A IL27 ZNF665 GFAP ZFP36 LCK LYL1 GSR CCNK LY6K ANK3 RETN PLAGL1 GHR JAG1 NEDD4 JUN SIX2 FZD6 MAPK14 UHRF2 HEXIM1 FOXC1 MYRF LHCGR WNT10B ALOX15 GSTP1 THPO S100A4 HOXB4 SARM1 KMT2D NFIB NLRP1 RRAS2 SOX9 LGALS3 FOXA1 ETS2 CCAR2 LMNB1 ULBP1 FKBP5 SFRP5 MTTP CYP26B1 RNASEH2B GRIN1 NEUROG3 VCAN ACE2 GFPT2 CTLA4 IL11 PTK2 HOXD10 WDR5 ATN1 IL36G CTSK PTPN6 RIPK3 NAMPT DMRT1 TCF7L2 GNL3 ITGB8 WWP2 MEF2C STEAP1 UPK3A HOXC8 IRF2BP1 ITGA6 KNG1 RARRES2 A2M NFAM1 GNA11 MOG CDK2 UPF2 ASPN ROR2 DDIT4 CXCR2 PDZK1 KLF10 CTSZ WBP2 GSDMD SDCBP ADAM19 AGER MAP3K11 EFEMP2 RXRG ITGB2 EPHX2 GAPDH SLC16A3 HMOX1 PYGO2 TCF4 PRKD1 GPER1 NOTCH2 NDRG1 IL33R G6PC3 STARD5 CUX1 RAP1B EWSR1 MRTFB IKZF4 MSN IFNL2 IFNG EP400 BRD4 ABCB1 ERFE BAHCC1 FGFR2 TREM1 ETV5 SRSF2 DNMT3B EGR1 WSB1 GSDMB RUNX1 CHUK SYK PRDM1 CSF3 FCER1G PIK3CA IRF2 APOH PNPT1 APOA1 SGCD HIF1AN TASL CLEC1B PRKAA2 SUZ12 IL38 BRCA1 BMI1 CLEC4G EXT1 RIOX1 S100A8 ACOX1 AVP ADAMTSL2 JUNB NCOA2 FAM3B LAMB2 RBPJ TAL1 COLQ FGF2 PHACTR1 CCAR1 PRNP NTRK1 LRP1 LPL CCL11 GPR34 ACTL6A DKK1 MEIS2 CCN3 PAX8 GDF9 CSF3R KLK1 TMPO PNPLA1 FKBP10 ERBB3 LPIN1 LY75 TRIM21 ENTPD5 DCN IRF5 TNFAIP2 FGF8 NLGN1 NRTN CAMK4 RUVBL2 ILF3 IKBKE CXCR3 RNF31 CD163 ANO1 EHMT1 CRYAB MSTN CD209 ASXL1 BHLHA15 TGFB1I1 PELP1 ATG5 ARRB2 IL1R1 FOXO6 RAPGEF3 ARHGAP21 PGF IKBKB IL25 HR TFEB SIM1 ID3 BAK1 CH25H RBP1 FOXP3 ADH1C EZR LHX1 RIPK1 MTOR P2RX4 ANXA2 RPTOR WT1 SCARB1 PRKG2 PTPN1 AMH METTL3 TIA1 SGK1 GBP2 PNPLA8 MED16 ESRRB SCUBE3 TGFBR2 ID1 VEGFB PON2 NELFB TNNI3 CRKL ACSL4 TGFB3 MCPH1 ATF3 PDK4 PLIN1 KLF2 NCOR1 YAP1 SLC39A8 SNCG MKNK1 TJP1 CEBPA HNRNPK ISL1 NTRK2 PCYT2 FZD2 SH3GL1 NUPR1 DYRK1B GON4L PPIF IGF2BP2 FPR2 POU4F2 ARRB1 GPR151 NRIP1 CIITA ZNF708 JARID2 EGLN1 GRK3 BRD2 FOXC2 LY86 ZNF768 CLU SOCS1 RNASEH2A PPARG CTCF CHD1 FAF1 THBS4 ABCB4 EIF2AK4 HNF4A DGAT1 TCOF1 EDNRA ICMT AGTRAP AXIN1 PRKG1 VGLL3 TRADD SPIB GPR174 FABP2 HOXD13 PDK2 PHLPP1 BEX2 IL19 PHF1 RETREG3 IGFBP7 HCAR2 CCL5 CAPNS1 PCDH11Y ANPEP ARG2 TBP GATA3 IFNL3 PLA2G1B MEIS1 USP7 GLIS1 BMP10 RNASE1 ZEB2 CSDE1 SMOC2 MLX ZNF282 CTNNB1 MYBL2 FGF13 PLCE1 CFHR3 MAFK IRS1 DUSP1 NCR2 CBFA2T3 UCP1 AGTR2 RSPO3 GRB10 STAT5A CD4 LRRK2 PBX2 INSR HPRT1 AHCY DICER1 IL1A MAP3K7 PRSS2 HAS2 FRMD6 ZEB1 HES5 TEAD3 CP TIGIT MITF PSEN1 SOCS7 GABPA E2F7 SERPINA6 CYP1A2 HOXA10 TLR3 FGFR1 NCF1 MS4A1 SMAD2 HIVEP3 NHERF1 PTCH2 CPXM1 HOXD9 COL3A1 PTGER2 CDH2 EIF4EBP2 PINK1 L2HGDH PKM CD274 BCL3 CAVIN1 SRC DLC1 STUB1 RAG1 CREB1 PIKFYVE BCL2L1 TRB TWIST2 BNIP3L SLC15A4 RPL10 AKT1 KLF1 MAP3K5 CD14 DES ZNF100 PROM1 RBCK1 MEF2D ANGPTL4 KRT17 HOXA3 RFXANK MAGI1 CXCL3 FRS3 HOXD3 P2RY4 GPNMB SH3TC2 MACROH2A1 CLDN4 ITGB3 EGF TNFSF15 RNF111 ELAVL1 MESP1 CTSB GSTA4 TRAF3IP2 TRAIP THRA AMBRA1 GLIS2 MDM2 NODAL IFITM1 EGFR SP7 ETV6 MAPK11 DEK PAPPA FSHB CDK2AP1 CKS1B MYOG FABP4 SMAD1 TRAF3IP3 TCL1A KLF15 CTR9 RHO TICAM1 BSG REN NR1I2 FOXO1 LEP BMAL1 SNW1 APOL1 SSPN SOX2 CBX2 ADCY1 ATF2 MFAP4 PDGFD CREM GHSR PURA CTSG CAMP HIF3A FGL2 SPARC ATP6V0A2 NBEAL2 TXNDC5 PRKCZ MSX2 DUSP14 OLR1 MARCHF1 SOCS3 ATXN7 GIP DYSF MYT1 VEGFC RNF11 MYB PROC WWC1 DNMT1 PSMC3 CFB NUDT21 PAF1 CBX5 CDKN2A ACVRL1 PSEN2 PLAT CD180 DLX1 FNDC5 CCL18 TLR4 SPHK1 SLC7A11 MIIP IQGAP2 ETV4 EZH2 RC3H2 METTL4 CDK5 KL PKNOX1 NOTCH1 AHI1 PTCH1 IL33 CST5 TP73 NFATC1 NRP1 PRKCB TOR1AIP1 IGF1 PBRM1 P2RX7 SPHK2 RFX5 PADI2 PDCD5 ASXL2 SGCA ALPL CORT TEAD4 ASCL2 SIRT6 ADRA1A IL13 CYP3A4 MYL2 SYVN1 KCNJ2 DHCR7 IL36R COX4I1 CCND3 CCL21 LRAT TAC1 CCL2 IFNK RALBP1 RBL2 FGFR4 LGR4 RBL1 TEAD2 PEX14 NELFA BECN1 BTG2 MEDAG WNT5A NFYB MMP2 RARG NFIX SLCO1C1 GCG SERPINC1 IL18BP NPC1 NANOG HLA-DQB1 IFNAR1 RANBP3L SNAI1 ACKR2 IRF3 AVL9 SKP2 HTT DBI FBXO42 CARD9 SAV1 TPM3 MTDH ZYX EPRS1 CD40 LAS1L LAMC2 TBL1XR1 CXCL16 USP33 S100A6 KRT14 MB LGALS9 EBF2 PDK1 SHC1 CARD11 PEMT ING2 USP15 RASSF8 TM4SF5 PLK1 NT5E CDK5R1 IFNA2 BDNF ROR1 B4GALNT1 PDX1 PPARGC1A CDC42 MNT MECOM VAV3 ARHGAP31 PHC2 RRP15 IFRD1 GAB2 PIK3R1 POLR2A STAT2 ESR2 PRTN3 FOXQ1 NKX3-2 UFD1 SIN3A ID2 CAPN6 ITGA1 GNA14 CXCL8 FICD MMP7 SLC47A1 ADGRE2 ANGPT1 CNTF CXCL12 E2F8 KLF11 MAP2K4 INHA UBE2I MFAP5 CEBPD LMX1B GDF15 ZNF429 KLK5 CLEC4E GSK3B HNRNPF FOSB ACVR1 PCLAF CYB5R4 STK26 CCN1 ITGAM TXNIP PPM1B ZBP1 POR CYB561A3 NOS3 FSHR MALT1 RBX1 HOXB7 ARHGAP4 KAT2A LTBP1 HBEGF APOM ZFPM1 TDG KDM3B MTNR1A RGS10 MASTL DSCAML1 ARNT TAF4 PRKDC SLA SFTPD ABCC1 EFNB1 REST CLIC4 ZKSCAN3 NUMB HERC1 KLF9 HOXA13 CLDN7 CCNC SLC4A1 USF2 USP36 NTN1 ITPR2 BMP15 IFNE NFE2L2 ADRA1D COMMD3-BMI1 FOS TRAF1 ITGAV MEOX2 FCGR2B FUT8 ATF4 NFKBIE PARP9 ZNF202 WAC SIRT4 MAPKAPK2 CELA3B RAB2A MAPT PDGFB IL2RG MADD OSM H2BC17 TNFRSF11B MAPK9 CLEC4A MDGA2 USP1 NGEF SFRP1 PLA2G2F RAD21 ALB IL1RN MCOLN2 DRD2 IRF6 HBB TET3 INHBB E2F6 TFRC MMP1 BRAP ACVR1C CLEC7A CDH11 ISG15 ADRB2 CD24 TXNRD1 MAPK3 SUMO3 DLX4 CLEC10A PLAU ANGPTL2 TFF2 CASP8 ELN CD28 IGF1R RARB AGA FBXW7 GAS2L3 ITGA3 C5AR1 PHLPP2 KDM8 GSN WLS GRIN3A CBFB MGLL SMAD5 MEN1 SDC4 MSRA KCNIP3 ERN1 PKD1 FOXP1 HRG CYP27B1 WTAP TSLP MZF1 RXRA CCR5 SND1 STAT5B HDGF FAS NR3C1 ZBTB20 TRIM3 ARNT2 ITGB6 PCGF2 MLLT1 ELOVL3 F13A1 TCF12 HFE ZBTB32 FYN LBP HOXA9 PA2G4 F2 GNB1 CGAS KEAP1 ZNF528 MAFB GNAQ CYP24A1 PRR11 SLC16A2 ZNF382 TCF3 FOXM1 LUM OGT NPHS2 ANKS6 SAMSN1 VTN PRODH ZNF384 RELA PTPRC SFRP4 GPR50 LIN9 TWF1 EIF2AK1 F3 PRKCQ SIX1 PLCL2 RPA1 EPHA2 YY1 GNRH1 PPRC1 NDP TRIM24 FASTKD4 S100A12 MUC2 TNK1 STX2 OVOL2 HOXA7 TREX1 GLI1 KLF17 FLI1 EIF4EBP1 MBD3 TNFRSF9 ERG ITGA4 CD200R1 MYF6 NFYA PTPN11 OTUB1 TAF4B IFNW1 STING1 NOX1 UCN2 ACKR1 DDIT3 CDX2 POU2F1 MUC1 IFITM3 EGLN3 TIFA STAT6 CD5 TNFSF12 PGAM2 DENND5B RLN2 LCN2 IFT88 ZC3H14 ITK EP300 SRD5A1 APOC1 HECTD2 COL18A1 TMSB4X PRMT5 CHEK1 ALDH1A2 AIRE KDM5B TYK2 MVP GABBR1 SLC22A5 ELF1 SOD1 SSB MMP13 CHCHD10 STS TGFA SF3B2 FZD9 OGA ADORA2B CTSD SDC3 RAI14 KLF5 LLGL2 ANXA6 DMP1 MMP9 SLC25A13 USP18 KRAS LACTB MIF RHOC TP63 TSPO ZBTB10 MOGAT1 ADAM10 HSPB1 DUSP10 GABARAP CACNA1A SREBF1 PHB2 NPY SMAD4 PXDN APLN RBP4 PANX1 PKP2 DLL4 MAT2A CNOT3 CEACAM1 NR2F1 ATIC NEIL2 IL27RA CAT SCGB1A1 EPO CD99 MBIP AIP HMG20A RNF138 MUC3A FOXA2 CLEC14A FNDC3B ADRA1B BAX ZBED6 GRIP1 TSHZ3 ITIH1 FLT3LG PTN PUM2 MAX PPT1 IL17RD CCN2 HOXD8 SLC27A4 LAMA2 DACH1 CD40LG PRRX1 ADIPOR2 PER1 FOXK2 ACVR1B GRK2 CKS2 MTF1 UBP1 INPP5D CDK4 NEUROD1 ADAM15 HSD11B1 ELK1 ABL2 MYC EIF3E ADGRG1 MYOCD SMARCC1 TARDBP FBXO32 DCAF1 FGF1 INHBA RASSF1 GATA4 SCX SCGB3A2 ACKR3 LOXL1 GPR84 PARK7 NRF1 IRAK3 FABP3 CDC73 SGPP2 RGS7 SCNN1A BACH1 PIK3CG CD81 JUND SKIC2 ZBTB16 SFTPA1 PDLIM2 ZNF350 SPTBN1 HIVEP1 ZNF521 RUNX3 CGA IGFBP2 OXT EHD2 CDON ZNF385B IFIH1 ALOX15B MYCBP2 SMARCA5 MTA3 SLC7A2 MEX3A AGK DMPK ARHGAP5 CETP GPR68 AHR RB1 TMEM106A ROCK1 PGR NFKB1 NR1H2 SP100 PTAFR CIDEC ABCA1 FOXO4 CAV1 NCR3 THY1 IL10RA ALOX12 CDH3 FSTL1 NFYC HIC1 UTS2R TAB1 YWHAG CKAP2L RNF40 S1PR1 SMAD3 IRGM TAFAZZIN IL12A JAG2 RUNX2 TNFSF11 RYK MST1 CTBP2 MTA1 EPAS1 PLIN2 HIF1A LRP1B TERF2IP ANGPT2 FOXO3 KLF13 STEAP2 IRAK4 NSUN6 PEX5L STAT4 SATB1 MSR1 MRGPRX3 ITGB5 FBN1 CNOT6L ZGPAT DNAH8 DNAJB6 MYD88 NTRK3 FASLG CXCL10 THBS1 RTN4 SRSF1 ASF1A OSTM1 DNASE1 HDAC5 DBN1 PITX2 NKRF BARX1 GBP5 SH3KBP1 MGAT5 TRIM31 PAX6 DSP DEF6 SPRY1 STK24 APCS HELLS NCOR2 SOX4 NPM1 NONO CHKA MIEF2 CNR1 S100A10 HLX NCOA3 ADGRF5 MPZ KLF3 CRY1 SOST B2M RXRB IGFBP5 EIF4E OVOL1 CRBN NUP155 PLG IDH2 MTHFD2 QKI EIF4EBP3 TXN2 LHX8 CLDN2 CLOCK DHX9 PIAS1 PNPLA7 KLF12 DDX5 STAR PRKAG3 SELL DNASE2 NFATC2 EIF6 USP8 ZNF431 VAV1 UCHL1 RND3 ZNF254 HYAL1 FOXF1 AIF1 NR4A2 RHBDF2 CD70 ZDHHC7 NNMT MED12 AMELY HDAC6 PPARA RPSA CYP19A1 NFAT5 SLC30A7 MBP ELL2 IFNGR1 FABP5 ARID3B MBTPS1 ZNF503 CDH1 MIA BLVRA PRKCD CSNK2A1 ATOX1 APBA3 PTPRB MXD1 RYBP CHRNA7 PLP1 GABARAPL2 TPX2 TSC22D3 GAS6 FLT3 SMARCB1 TNFRSF14 HJURP EMP2 ITPR1 FASN KCNE3 MAP2K6 PIP5K1C LILRB4 PDGFC IFNL1 GNAI3 MAF TRPS1 CD5L IL37 CD200 FDPS ANXA1 BAG1 GFI1 PTPN3 VIP TNC IL36B MEF2A NOTCH3 B3GALT2 ASCL1 SENP1 XDH PTPRJ PRKCA GCH1 ODC1 VHL SOD3 USF1 GDF2 NUCLEOLIN CYP2E1 MAP2K7 ADM ELANE SERPINA1 TLR6 POU5F1 COL4A3 YTHDF2 TRPV1 ZMYND10 KRT5 APOE NFATC3 PLA2G10 CD47 HNRNPA2B1 TNFSF14 RETNLB FECH RASAL2 SLC2A4 TBX21 TINCR CSF2 BAP1 GJA1 CRP IL31 TRAF6 ETV1 BRAF SERPINB7 NFATC4 SBDS CISH PRL NR1H4 SNRPB RGS4 TXN EED KMT2A PRKAA1 CYP4A11 UXT ZBTB17 HAND2 MGAT1 SLC19A1 SAA1 ATP6AP2 FOSL2 CREB3L1 DAG1 DSG2 CIP2A MYOC CDR2 SWAP70 MSC CACNA1C WIF1 CDK6 EPHB4 OSCAR MMP8 CYP51A1 ETS1 NSRP1 PSMB11 RDH8 IFI16 PTHLH FOLR1 SMAD7 PYCARD IL6 SMTNL1 BOK ZNF507 DOCK8 MFSD2A NLRP12 NOSTRIN TAF1 SNTA1 MC3R ADRB1 TRA2B GLI3 BCL2L11 ITGA11 HAVCR1 HOXB1 EHMT2 CMKLR1 COL11A1 CDC20 ZNF106 COL1A2 PAEP IL17A FHIT ZBTB18 CDK1 KMT2C FOXF2 LRPAP1 CYBA TSHR GIPR QRFP NR4A3 PTGDR2 CMTM3 HDAC4 BCOR DIPK1C ELF3 ME1 TCF7 TBX3 CCN4 NR3C2 FKRP SLC29A1 UNC5B GNB3 BMP4 BANF1 THBS2 EBF1 CERK CLEC2D SEMA3F ITGAL CREBBP PRKACA CUL1 IL17RA TOX NR5A2 LDHA ZNF217 EIF2S1 DDR1 HS6ST1 TIMP1 GLB1 GNA15 RAF1 IFNLR1 EOMES EPOR CYP27A1 ADAMTS18 FANCC TPH1 CHRNA1 IDH1 DMD AURKB MAP2K1 TET1 IL10 TAF1D SELENOS LIPG SULF2 SCAP URI1 NEUROG1 RHOA PAX2 GSTO1 IL2 AGT FGF7 ITGB1 TRIM8 BTC MN1 NELFCD MDM4 FZD4 WNT3A PAX5 PTEN RABGEF1 LPA STAP2 VIM EIF2AK3 FOXL2 SRSF3 NR0B2 HPSE TRRAP USP22 INSL5 IL22 CCL20 PAK2 VEGFA STAB1 RET DIO2 INS FOSL1 CD244 NCSTN WFS1 MAP2K3 ATG7 ENG SPTLC1 PROX1 TBXA2R ASAH1 MKX PLAUR NSD2 BID CD276 HBP1 ARID2 YBX1 C1QA HDAC1 TASP1 PAK1 DSPP GJC1 FERMT3 SETD2 RPL23A RRP1B SLPI ARHGEF2 IRF8 STAT1 TP53 TNIP1 THRB LIMS1 TNFSF9 DCLK1 GDF11 METTL8 LTBP4 NRG1 GREM1 PCSK9 CHIT1 NMU RAC1 KITLG PIGR SPRY2 ACTN4 RHOJ
